Source: Rummagene, which extracts columns of genes from supplementary tables. Genes are given as human symbols even where the study used another organism, and not in the table's order.

Genes (216): A2M, ACE, ACHE, ACP1, ACP2, ACP3, ACP4, ACP5, ACP6, ACP7, AFP, AGT, AHSG, ALB, ALDOA, ALDOB, ALDOC, ALK, ALPG, ALPI, ALPL, AMBP, AMHR2, AMY2A, AMY2B, APOA1, APOB, APOE, APOH, B2M, BCHE, BGLAP, BRAF, BTD, C1QA, C1QB, C1QC, C3, C4A, C4B, C5, CALCA, CAT, CD274, CD36, CD4, CGA, CKB, CKM, CKMT1A, CKMT2, CP, CRP, CST3, CYP2D6, CYP3A5, DPYD, EGR1, EPO, ERBB2, F10, F11, F12, F13A1, F13B, F2, F5, F7, F8, F9, FGA, FGB, FN1, FTH1, FTL, FTMT, G6PD, GAA, GALC, GALT, GAST, GBA1, GFAP, GGT1, GH1, GLA, GOT1, GOT1L1, GOT2, GP1BA, GP1BB, GP5, GP9, GPI, GPT, GSR, GUSB, HBA1, HBB, HLA-A, HLA-B, HLA-DQA1, HLA-DQB1, HLA-DRA, HLA-DRB1, HLA-DRB3, HLA-DRB4, HLA-DRB5, HP, HPX, IDH1, IDH2, IDUA, IGF1, IGF2, IGFBP1, IGFBP3, IL2RA, IL2RB, IL2RG, IL33R, INHA, ITGA2, ITGA2B, ITGB1, ITGB3, KLK3, KLKB1, KRAS, KRT19, LAP3, LDHA, LDHAL6A, LDHAL6B, LDHB, LDHC, LGALS3, LHB, LPA, LRRK2, LTF, LYZ, MB, MLH1, MMP9, MPO, MSH2, MSH6, MTHFR, MUC1, MUC16, NPPB, NT5E, NUMA1, ORM1, ORM2, PDGFRB, PF4, PKLR, PKM, PLA2G7, PLAT, PLAU, PLG, PMS2, PNLIP, POMC, PPBP, PRL, PROC, PROS1, PRSS1, PRSS2, PRSS3, PRTN3, PTH, PTPRC, PTPRN, RBP1, RBP2, RBP3, RBP4, RBP5, RBP7, REN, RHD, S100A8, S100A9, SERPINA1, SERPINC1, SERPINE1, SERPINF2, SERPING1, SHBG, SLCO1B1, SORD, SSB, TCN1, TF, TFR2, TFRC, TG, TGM2, TNFRSF8, TNNI3, TNNT2, TOP2A, TPMT, TPSD1, TSHB, TTR, UCHL1, UGT1A1, VKORC1, VWF, WFDC2
Column: pr0c00961_si_002.xlsx-table_S2_v2-Unnamed_2
Caption: pr0c00961_si_002.xlsx

Paper: PMC8041396
